Paper: PMC9420502
Gene lists read by software from the paper's tables and supplementary files (Rummagene). Names were converted to human gene symbols, whatever the organism studied; row order is not kept.

Column: mmc3.xlsx-Table_S2-Genes_involved_in_cholesterol_metabolism
Caption: Supplementary data 3
Genes (140): TRIB3, RAN, NR1H3, EPHX2, ANXA13, LDLR, ELOVL6, ANTXR2, PRKAA1, DHCR24, SOAT1, AVPR1A, PCYT2, SP1, HMGCS2, CYP51A1, ACAT2, S100A11, ALDOC, FGF1, TTC39B, SERPINA12, SQLE, ELOVL2, ELOVL3, CYP27A1, ACSS2, FADS1, ATF5, APOB, SCAP, CLU, GGPS1, ACADVL, ARV1, GNAI1, PNRC1, PLSCR1, FMO5, EBP, NSDHL, PDK3, NFYA, SCD, FDPS, ADH4, ACOT2, DGAT2, FASN, MVK, KPNB1, PPARG, GNB3, STX5, JAG1, ATXN2, LPL, SOD1, ELOVL5, ACSL4, TNFRSF12A, CPEB2, CYP7A1, CD9, GPAM, SREBF1, CBS, CXCL16, APOE, ABCA2, ABCG1, CHKA, ETHE1, SC5D, IDI1, CYP46A1, ANXA5, DHCR7, CES1, ALCAM, CTNNB1, GLDC, ATF3, LGALS3, LDLRAP1, NR1H4, MBTPS2, FADS2, SREBF2, CH25H, HSD17B7, DGKQ, TMEM97, ELOVL4, LGMN, ACTG1, STARD4, IDI2, SOAT2, ACACB, ERLIN2, PLAUR, ECH1, ACADL, ANXA2, NFYB, ACSL3, TP53INP1, ERLIN1, ACACA, FDFT1, LPCAT3, GSTM2, FABP5, MYLIP, LSS, MBTPS1, HMGCR, NR1H2, MSMO1, PCSK9, PLPP6, LRP6, TM7SF2, NIBAN1, NFIL3, MAL2, NFYC, LBR, SEC14L2, ACSL1, GPX8, SEMA3B, GUSB, HMGCS1, MVD, PMVK, ERRFI1, FBXO6, ABCA1
